Paper: PMC4091794
Gene lists read by software from the paper's tables and supplementary files (Rummagene). Names were converted to human gene symbols, whatever the organism studied; row order is not kept.

Column: pgen.1004474.s004.docx-0-
Caption: allowing identification of genes containing multiple SNPs that individually did not reach genome-wide significance (**Table S4**)  Top 10 genes identified in VEGAS as associated with morning plasma cortisol from genome wide association meta-analysis with adjustment for age and sex.(DOCX)  Click here for additional data file
Genes (10): ACOT4, ZC3HAV1L, PNMA1, FABP2, DNAL1, MIDEAS, SERPINA6, SERPINA1, SERPINA10, ACOT6

Column: pgen.1004474.s005.docx-0-
Caption: from VEGAS, after adjusting for multiple testing, only SERPINA6 was associated with plasma cortisol (**Table S5**)  VEGAS results for candidate genes based on genome wide association meta-analysis results adjusted for age and sex.(DOCX)  Click here for additional data file
Genes (61): HMGCR, MED15, ADCY9, PROP1, IL6, TBX19, AVPR1B, ACE, KCNMA1, POU1F1, TNF, CYP3A4, SERPINA6, PTGES3, SF1, ADCY7, CYP21A2, MC4R, NUP62, CYP11B1, IL1B, SLC6A4, FKBP5, AVP, KCNH7, VDR, LEP, PCSK1, CYP2R1, NR1H4, FKBP4, KPNB1, SRD5A1, GLP1R, TPH2, HSD11B2, CYP17A1, AKR1D1, POR, POMC, MC2R, CRH, LEPR, CRHR2, GLP2R, H6PD, NR3C1, HTR7, CRHR1, SRD5A2, HTR1A, NR3C2, MRAP, AVPR1A, DHRS9, BDNF, HSD3B2, HSD11B1, PRKAR1A, CYP11A1, STAR
